Paper: PMC12567266
Gene lists read by software from the paper's tables and supplementary files (Rummagene). Names were converted to human gene symbols, whatever the organism studied; row order is not kept.

Column: pharmaceuticals-18-01442.nxml-Table_3-Gene_Name
Genes (6): CDK1, CCNA2, CAV1, EGFR, FOS, CCL2
